Paper: PMC11842861
Source: Rummagene, which extracts columns of genes from supplementary tables. Genes are given as human symbols even where the study used another organism, and not in the table's order.

Column: 41598_2024_Article_82449.nxml-Table_2-Gene
Genes (25): ANKRD44, APOM, ATXN2, BLK, CARD9, CCDC38, CD6, ERAP1, FUT2, HECTD4, HLA-DQB2, IL17RC, ITGAM, LRRK2, NOS2, OAS3, PDE2A, PLAU, PTX3, SH2B3, TLR1, TLR10, TLR3, TLR6, TOLLIP

Column: 41598_2024_82449_MOESM8_ESM.xlsx-8_1_-_Functional_SNPs-Gene
Genes (99): ABCG1, ANKRD44, APOM, ARHGAP27, ARMH4, ATXN2, BLK, CARD9, CASP12, CCL18, CCR4, CD14, CD209, CD36, CD6, CRB1, CSNK2B, CTLA4, DHX58, DNASE1L3, EIF4H, ERAP1, FADS1, FCGR2A, FCN2, FOXO3, FUT2, GRB2, GRM5, HECTD4, HERC2, HLA-C, HLA-DQA1, HLA-DQA2, HLA-DQB1, HLA-DQB2, HLA-DRA, HLA-DRB5, HYDIN, IFNE, IFNG, IFNGR1, IFNL1, IGSF21, IL10, IL17A, IL17RC, IL18, IL23R, ILDR2, IRAK4, ITGAM, LACC1, LRRK2, MBL2, MCM6, MPO, MR1, MSH5, MYRF, NCF1, NEGR1, NFATC1, NLRP14, NOD2, NOS2, NTNG2, OAS3, PDE2A, PLAU, PNP, PRKG1, PTPN22, PTX3, RIPK2, SH2B3, SLC45A2, SMYD3, SOCS2, ST8SIA4, TGFB1, TGFB2, TICAM2, TLR1, TLR10, TLR2, TLR3, TLR4, TLR6, TLR7, TLR8, TLR9, TMPRSS5, TNF, TNFAIP3, TNFRSF18, TNPO3, TNXB, TOLLIP

Column: 41598_2024_82449_MOESM8_ESM.xlsx-8_2_-_Associations-Gene; 41598_2024_82449_MOESM8_ESM.xlsx-8_3_-_Frequency_Change-Gene
Genes (30): ANKRD44, APOM, ATXN2, BLK, CARD9, CD6, ERAP1, FADS1, FUT2, GRM5, HECTD4, HERC2, HLA-DQB2, IL17RC, ITGAM, LRRK2, MCM6, MYRF, NOS2, OAS3, PDE2A, PLAU, PTX3, SH2B3, SLC45A2, TLR1, TLR10, TLR3, TLR6, TOLLIP
